Paper: PMC13710535
Gene lists read by software from the paper's tables and supplementary files (Rummagene). Names were converted to human gene symbols, whatever the organism studied; row order is not kept.

Column: 41467_2026_77790_MOESM8_ESM.xlsx-Sheet1-Supplementary_Data_6_Plasma_proteins_with_mediating_effect_between_EDISEA_and_all-cause_mortality
Genes (289): A1BG, ACAA1, ACE2, ACP5, ADA2, ADAM12, ADAMTS13, ADAMTS16, ADAMTS8, ADAMTSL2, ADGRB3, ADGRD1, ADGRE2, ADGRE5, ADGRF5, ADGRG2, ADM, AGXT, ALCAM, ALPP, AMBP, ANG, APOM, ASGR1, ASGR2, BAIAP2, BCAM, BCAN, BCAT1, BMPER, BOC, BPIFB1, BST2, BTN2A1, C1QA, CA12, CA6, CA9, CALB1, CALB2, CANT1, CCDC80, CCL16, CCL17, CCL20, CCL22, CCL23, CCN3, CD14, CD276, CD300A, CD5, CD93, CD99L2, CDCP1, CDH6, CEACAM1, CGREF1, CHCHD10, CHCHD6, CHI3L1, CKB, CLEC3B, CLEC4D, CLEC6A, CLGN, CLMP, CLSTN2, CNDP1, CNTN5, COCH, COL18A1, COL4A1, COQ7, CPM, CR1, CRELD1, CRIM1, CRTAC1, CSF1, CSPG4, CSTB, CTSC, CTSD, CTSL, CXADR, CXCL10, CXCL11, CXCL17, CXCL9, DKK3, DLL1, DPP10, DSC2, ECHDC3, EFNA1, ENPP5, ENPP6, ENPP7, EPHA1, EPHA2, EPO, F9, FABP4, FAM20A, FAM3C, FCAMR, FCAR, FCER2, FCN1, FGF21, FGFBP1, FLRT2, FOLR1, FST, FSTL3, GALNT10, GALNT3, GDF15, GFRA2, GGT1, GHR, GLA, GOLM2, GPR37, GPRC5C, GRPEL1, GSN, GUCA2A, HAVCR1, HEG1, HGF, HMOX2, HPSE, HRC, HS6ST2, HYAL1, HYOU1, ICAM1, ICAM5, IDUA, IFNGR1, IFNLR1, IGDCC4, IGF2R, IGFBP2, IGFBP4, IGFBPL1, IL15, IL18, IL18R1, IL1R1, IL1RN, IL22, IL33R, IL6, IMMT, INSL5, ITGA11, ITGAM, ITGAV, JAM2, KLKB1, LAMP3, LBR, LGALS1, LGALS3BP, LILRA5, LILRB4, LRIG1, LRRN1, LRTM2, LY96, MANSC1, MARCO, MDK, MEPE, MME, MMP1, MMP10, MMP12, MMP7, MMP8, MMP9, MRC1, MSR1, MUC13, MVK, MZB1, NAGPA, NBL1, NCR3LG1, NELL1, NHLRC3, NID1, NME3, NOMO1, NOTCH1, NOTCH3, NPDC1, NPL, NRCAM, NRP1, NRP2, NT5E, OMG, ORM1, OSM, PALM2AKAP2, PCBD1, PCDH17, PCSK9, PDCD1, PDCD1LG2, PHLDB1, PI3, PIGR, PKD1, PLA2G15, PLAT, PLAU, PLXDC1, PRAP1, PRCP, PRND, PRSS2, PRSS8, PRTG, PVR, RARRES2, RBP5, REG4, REN, RNASE1, RNASE6, ROBO1, ROBO2, ROR1, RRM2, S100P, SCARF1, SCARF2, SCPEP1, SELE, SEMA3G, SEMA7A, SERPINA5, SERPINA9, SEZ6L2, SFRP1, SIGLEC7, SLAMF8, SLC39A5, SMPD1, SORT1, SRPX, SSC4D, ST6GAL1, STAB2, STC1, SUSD4, TCTN3, TFF3, TFRC, TGFA, TGFB1, THBD, THBS2, THBS4, TIMP4, TNFRSF10A, TNFRSF10B, TNFRSF17, TNFRSF19, TNFRSF6B, TNFSF11, TNFSF13B, TNR, TPP1, TREM2, TTR, TXNDC15, ULBP2, UMOD, VCAM1, VEGFA, VSNL1, VWA1, WFIKKN1

Column: 41467_2026_77790_MOESM13_ESM.xlsx-Figure_5-Figure_5b
Genes (20): ACE2, ADM, BCAN, CCL22, CD14, CHI3L1, COL18A1, CSTB, CTSD, CXCL9, FGF21, HGF, ICAM1, IL15, IL6, MME, MMP12, MMP7, REN, TGFA

Column: 41467_2026_77790_MOESM13_ESM.xlsx-Figure_5-Unnamed_6
Genes (17): CTSD, CXCL9, HGF, ICAM1, IL15, IL6, MME, MMP12, MMP7, PLAT, PVR, REN, TIMP4, TNFRSF10A, TNFSF13B, TPP1, VEGFA
